Paper: PMC9928452
Source: Rummagene, which extracts columns of genes from supplementary tables. Genes are given as human symbols even where the study used another organism, and not in the table's order.

Column: KCCY_22_2135621.nxml--Gene
Caption: samples were set for detection. Details of the qPCR primer sequences are shown in **Table 1**  The qPCR primer sequencesADMTP53CDKN1A:CDKN2ACCNA2GAPDHHas-miR-152-3pU6
Genes (5): ADM, CCNA2, CDKN2A, GAPDH, TP53
